Source: Rummagene, which extracts columns of genes from supplementary tables. Genes are given as human symbols even where the study used another organism, and not in the table's order.

Genes (643): A4GALT, ABCB10, ABCB8, ABLIM3, ACSM6, ACSS3, ADAM30, ADAMTS7, ADARB2, ADGRA1, ADGRD1, ADGRE1, ADI1, ADM, AFF1, AGAP6, AGBL1, AGPAT5, AKAP6, AKT2, ALKBH7, ALLC, AMOTL2, AMZ1, ANGPT1, ANGPTL6, ANK1, ANKH, ANKRD34C, ANKRD35, ANKRD42, ANKS1A, APOBEC3G, ARHGDIA, ARID3C, ARL1, ARL3, ARNT2, ARSB, ASPSCR1, ATG4D, ATG9B, ATL3, ATP6V1B2, AUNIP, AVPI1, B9D1, BAHCC1, BAHD1, BAIAP2L2, BAIAP3, BBS2, BCAT1, BLVRA, BMP2, BMP3, BRD3OS, BTC, C18orf54, C1orf216, C4BPA, C4orf36, C8orf76, CACNA1E, CACNB1, CACNG8, CALHM3, CAMKV, CAMSAP1, CAMTA1, CASTOR1, CATSPER4, CBS, CCDC149, CCDC175, CCDC33, CCDC57, CCDC85B, CCND1, CDC14C, CDC5L, CDH13, CDH2, CDH23, CDKL2, CDKN2C, CELSR3, CENPV, CEP15, CEP72, CFAP126, CFAP95, CFDP1, CGNL1, CHCHD6, CHD5, CHGA, CHID1, CHRNA4, CHSY1, CISD3, CLEC4G, CNIH4, CNOT11, COA8, COL14A1, COL15A1, COL1A1, COL4A2, COLGALT1, COPS4, CORO2B, COTL1, COX7A1, COX7C, CPLX1, CPNE4, CPSF4L, CRACR2B, CRHBP, CSDC2, CTBS, CTCF, CYP2C19, DAPK3, DCAF5, DCXR, DENND2C, DENND5A, DERA, DGAT1, DGKQ, DHH, DIP2C, DIRAS3, DLGAP2, DMRT3, DNAH7, DNAH9, DOC2B, DPY19L4, DPYS, DRAXIN, DRC5, DSCAML1, DSG3, DTL, DUSP7, EBF3, EEF1AKMT2, EEF2K, EFR3A, EGR2, EHBP1L1, ELFN2, ELOF1, ELOVL5, EMILIN1, EML6, ENO2, ENTPD7, EPHA1, EPHA4, ERRFI1, ESRRG, ETNK2, EVX1, EXOSC4, EXT1, F11R, FA2H, FAM120B, FAM135B, FAM163A, FAM168A, FAM174B, FAM184B, FAM20A, FARP1, FAXDC2, FBN2, FBRSL1, FBXL7, FBXO32, FGF14, FHL2, FHL3, FLRT2, FOS, FOXC1, FOXK1, FOXK2, FOXN4, FOXS1, FRMD4A, FRMD4B, FSTL4, FTL, FZR1, GAL3ST4, GALNT13, GALNT9, GALNTL6, GATA5, GCLC, GET1, GGH, GGT7, GJA1, GLCCI1, GMFB, GNA12, GOLGB1, GORASP2, GPR153, GPR20, GPR68, GRID1, GRIK3, GRK1, GRTP1, GSX1, GTF3C6, GUCA2B, HACD2, HDHD3, HECTD1, HECW1, HELLS, HERPUD2, HGS, HIC1, HIVEP2, HOMEZ, HOXB2, HOXC13, IDE, IDH3A, IFT172, IFT38, IGF1R, IGF2BP3, IGF2R, IKBKB, IL13, IL1B, ILDR2, ING5, INHBB, INIP, INPP5A, INTS10, IRAK1BP1, IRF8, IRX3, ITPKA, ITPR3, JPH1, JPH3, KCNE2, KCNE4, KCNJ10, KCNJ5, KCNK3, KCNN1, KCTD13, KHDRBS2, KIF26A, KIF26B, KIF5C, KLF5, KPNA6, KRI1, KRR1, KRT34, KRTAP20-3, KRTDAP, KSR1, LAMA5, LAPTM5, LDLRAD3, LHFPL3, LHX1, LIPH, LIPJ, LIX1L, LLGL1, LMTK3, LOXL1, LRCH3, LRFN1, LRFN2, LRMDA, LRP3, LRP5, LRP6, LRRC10B, LRRC4C, LRRC71, LRRN1, LTBP1, LVRN, MACROD1, MAML2, MAN1C1, MAP2K2, MAP3K11, MAP7D1, MARCHF3, MARK4, MAST1, MCM6, MED12L, MED20, MEIOC, METAP1D, METTL5, MEX3B, MGMT, MICALL1, MIER2, MITF, MMP25, MNS1, MNT, MON1B, MPPED2, MPV17, MRPS10, MTA1, MTOR, MUC12, MUC13, MUC5B, MYBPC2, MYH9, MYLIP, MYOM2, MYT1, MYT1L, NAA30, NADSYN1, NAGPA, NAT16, NAV2, NCAM2, NCKAP1L, NCLN, NEURL3, NFATC2, NFE2L1, NFIX, NHSL3, NID2, NKD1, NOL11, NOP14, NOTCH3, NPW, NR2E1, NR4A2, NRROS, NTAN1, NTN1, NTPCR, NUDCD3, NUP43, NUTM1, NXN, OMA1, OOEP, OR5P3, OSBPL10, OVCH1, P2RX1, PANK4, PANX1, PAPPA, PAQR5, PARP12, PARP14, PAX1, PBX1, PBX4, PCNX2, PDE7A, PDGFRA, PDK2, PDZD8, PEX39, PEX5L, PGGT1B, PGS1, PHLDA3, PHOX2A, PIK3CD, PIP5K1C, PITHD1, PLEK2, PLEKHA8, PLEKHG3, PLEKHH1, PLPBP, PLSCR2, PMPCA, POLE2, POPDC2, POU2AF1, PPM1F, PPP1R16B, PPP2CA, PPP2R5B, PRELID3B, PRIM2, PRKCA, PRPF18, PRPF38B, PRR14L, PRSS16, PRUNE2, PRXL2A, PSMA2, PTGER4, PTP4A1, PXDN, PZP, RAB11FIP4, RAB12, RAB40B, RAB43, RAB8B, RADIL, RANGAP1, RASA2, RAX, RB1, RBBP8NL, RBFOX3, RBM12B, RBM19, RBM20, RBM42, RBM5, RCVRN, REM1, RGMB, RGS10, RGS17, RHOJ, RHOQ, RIMS1, RIMS2, RIN1, RIN2, RIPOR3, RMDN1, RMDN3, RNASEK, RNF181, RNF208, RNF43, ROGDI, ROR2, RPS10, RPS13, RPS6KL1, RRP7A, RTRAF, RUBCNL, SACS, SCAMP4, SCGB3A1, SCN9A, SCNN1B, SCP2D1, SCTR, SDCBP2, SDK1, SDR16C5, SEC14L5, SEC16A, SENP3, SEPTIN11, SF3B3, SFN, SFRP5, SFSWAP, SFXN4, SGF29, SHANK2, SHC3, SHCBP1, SHISA2, SHISA6, SHQ1, SLAMF1, SLC11A1, SLC18B1, SLC19A1, SLC1A7, SLC22A2, SLC24A1, SLC25A18, SLC26A4, SLC27A3, SLC28A1, SLC2A12, SLC35B2, SLC36A2, SLC38A12, SLC48A1, SLC5A2, SLC6A5, SLC9A3, SLC9A4, SLFN5, SLURP1, SLX9, SNAI1, SNCAIP, SOBP, SORCS2, SOSTDC1, SOX14, SPATA18, SPATA31F1, SPC24, SPEM1, SPINK13, SPRED2, SRC, SRD5A1, SRGAP1, SSU72, ST14, STK24, STMN2, STMN3, STPG1, SULT1C4, SUPV3L1, SYT10, SYT17, SYT6, TACC1, TALDO1, TAS2R16, TBC1D2, TBC1D9, TBCD, TBK1, TBX10, TBX15, TBX4, TCF7L1, TGFBR3, THBS2, TINAGL1, TIPE3, TLE1, TLE2, TLX3, TM9SF3, TMEM154, TMEM170A, TMEM212, TMEM248, TMEM39B, TMEM45A, TMEM50B, TMEM63C, TMEM9, TNFRSF4, TRA2B, TRERF1, TRIM8, TRIOBP, TRPM5, TRPS1, TSNARE1, TSPAN15, TTC38, TTLL8, TTYH3, TUBA1A, TULP1, TWIST1, TYRP1, UBR4, UNC5B, UNCX, USP42, UST, UTP11, UTP6, UVSSA, VCPIP1, VPS37B, VSTM4, WASHC4, WDR27, WDR37, WFDC1, WNT10A, WNT2B, XKR6, XKR8, XYLT1, YAE1, YBX2, YPEL1, ZBTB24, ZC3H13, ZC3H7A, ZCCHC24, ZDBF2, ZFHX3, ZFHX4, ZFTA, ZFYVE28, ZIC1, ZKSCAN3, ZMYM6, ZNF124, ZNF225, ZNF304, ZNF329, ZNF335, ZNF366, ZNF423, ZNF470, ZNF518B, ZNF536, ZNF618, ZNF628, ZNF672, ZNF699, ZNF713, ZNF718, ZNF773, ZNF827, ZNF843, ZSWIM2
Column: 12863_2018_703_MOESM2_ESM.xlsx-Table_S7-Unnamed_7

Genes (536): AATF, ABT1, ACAT2, ACTN4, ACYP2, ADAMTS2, ADAP1, ADCK2, ADCY9, ADGRB1, ADGRB2, ADHFE1, ADM, AHRR, AIG1, AK3, ALAD, ALCAM, ALDH1A3, ALDOA, AMPD3, ANAPC1, ANKS1A, ANKS3, ANO1, ANXA4, AP5S1, AQR, AREL1, ARFGEF1, ARHGAP10, ARHGAP24, ARHGAP35, ARHGEF3, ARMH4, ARMS2, ARRDC1, ARSG, ART3, ASAH2B, ASB5, ASB8, ASF1B, ASPNAT, ATAD3B, ATG2A, ATP2C2, ATP8A2, ATP9A, B4GALNT1, BAHCC1, BAHD1, BAIAP3, BBS5, BCAR3, BFSP2, BICC1, BMP3, BMPER, BOD1L1, BRF1, BRSK2, BSN, C11orf87, C12orf75, C22orf23, C2orf42, CACNA2D1, CAPN1, CAPN15, CAPZB, CBX4, CCDC102A, CCDC12, CCDC127, CCDC141, CCDC47, CCDC60, CD22, CD300A, CDC42BPG, CDH11, CDK15, CDK8, CEL, CEP162, CFAP90, CHCHD6, CHID1, CHRNE, CHST10, CHST11, CLIC6, CLK3, CLPX, CMYA5, CNIH1, COPS4, COPS7B, COX6C, COXFA4, CPAMD8, CPSF6, CPXM1, CRABP2, CRHBP, CRISPLD2, CTSZ, CX3CL1, CXCL1, CXCL6, CXXC5, CYB5R2, CYP1B1, CYP26B1, CYP27C1, CYP2E1, CYTH3, DACT2, DAD1, DCC, DCLRE1B, DDX5, DENND2A, DENND5A, DES, DGKI, DHODH, DIPK1C, DIPK2A, DNAH17, DNAJB6, DNAJC13, DNAJC15, DNAJC8, DOT1L, DPP7, DPYSL2, DPYSL4, DUSP2, DUSP22, DVL2, DYNLRB1, E2F3, EBF2, EBF3, EFCAB8, EFNA5, EFNB2, EHD2, EIF2AK4, ELP3, ENKUR, ENOX1, ENTREP2, EPHA4, EPHB3, EPHX4, ERO1A, ESPNL, ESRRA, ESRRG, ETNK2, ETV6, EVL, EXOC3, FA2H, FAM149A, FAM241B, FBXO48, FBXW5, FCER2, FHOD3, FOXA1, FOXF1, FOXN3, FURIN, FZR1, GABPB2, GABRG3, GAK, GALNT3, GATA4, GDF6, GFOD1, GGCT, GHITM, GIMAP1, GLB1L2, GLI2, GLI3, GLS, GNG12, GNG7, GPATCH3, GPR20, GPR37L1, GRHL3, GRID2, GRIP1, GTF2F1, GTF3A, H4C16, H6PD, HAND1, HDAC4, HECA, HGS, HIF3A, HOXB2, HOXC12, HS3ST2, HSD17B12, HSPA13, HSPA9, HSPH1, IER5L, IGF1R, IGFBP2, IGFN1, IKZF1, IMPG1, INHBE, INPP5A, JAK3, JARID2, KANK4, KCNH4, KCNJ4, KCNK12, KCNK18, KCNV1, KDM4B, KDSR, KIAA0513, KIF13B, KIF21A, KIF26A, KIF5C, KLHL26, KLRG2, KPNA6, KRT33A, KRT8, KSR2, LAMA5, LAMC1, LETM1, LIPK, LMF1, LMNB2, LOXL1, LPCAT1, LRPAP1, LRRC30, LRRC56, LRRC66, LRRK1, LSM11, LYRM7, LYSMD4, MAB21L4, MAGI2, MAP3K13, MAP4K2, MAP7, MAPK8IP1, MAST1, MATN1, MCU, MECOM, MED13L, MED26, MEGF8, MEIS1, METTL16, METTL24, MEX3C, MGMT, MICOS10, MMP17, MN1, MORC1, MRGPRD, MRGPRX4, MRPL12, MTOR, MTR, MUCL1, MVB12B, MVD, MYBPC2, MYCBPAP, MYH9, N4BP3, NAA30, NADSYN1, NALF1, NBEA, NDUFA3, NDUFB8, NECTIN3, NEK7, NEURL3, NEUROD1, NFIX, NLRP6, NLRP8, NOD1, NOM1, NPB, NPM3, NPPB, NPY, NR2C2, NR2F2, NRN1L, NTN3, NYAP1, OCM, ODAM, ODAPH, ODF4, OLIG3, OPCML, OPLAH, OR10AD1, OR52B4, OR5D13, OR8B12, OR8S1, OSTM1, OTX1, OXR1, P4HB, PAIP2B, PALM3, PAX5, PBX1, PCNX3, PDCD2L, PDE11A, PDGFRA, PDS5B, PELP1, PHF19, PHLDB3, PHOX2B, PIGH, PIGR, PIGT, PIK3C2A, PIN1, PIP4K2A, PITPNM2, PLA2G15, PLD6, PM20D2, PMM1, PMVK, PODN, POFUT4, POLE4, POLM, POLR3A, PPP1R16A, PPP1R42, PPP5C, PREB, PRKAB2, PRLR, PRMT6, PROCA1, PRORP, PRRC1, PRSS22, PSMA5, PTDSS2, PTGDR2, PTPN23, PVALB, PYCR3, PYGB, QTGAL, RAB11A, RAB40C, RAB4A, RADIL, RALGPS2, RASA3, RASGEF1C, RHBDL3, RHOF, RIPOR3, RNASE2, RNASEH2A, RNF114, RNF220, RPL11, RPL19, RTN4IP1, RYR2, SACK1C, SACS, SAMD9, SARM1, SCAF11, SCAMP4, SCNN1G, SEC22B, SEMA5A, SH2D4A, SH3BP2, SH3PXD2A, SH3RF3, SHANK2, SHROOM3, SIAE, SIK1, SKOR1, SLC35D3, SLC8A2, SLFN13, SMCO2, SMCO4, SNAP47, SNN, SNX4, SORT1, SPATA6L, SPATS2, SPEG, SRBD1, SRCIN1, SSU72, ST8SIA2, STARD13, STMN2, SUCLG2, SYDE2, SYT5, SYTL1, SYTL2, TAAR5, TAC3, TAF4B, TASP1, TBC1D8, TBX15, TBXT, TENT5B, TENT5C, TESK2, TESMIN, TIGD3, TK2, TLCD4, TLL1, TLL2, TLN1, TMEFF2, TMEM131, TMEM167B, TMEM168, TMEM41A, TMEM42, TMEM61, TMT1A, TPCN2, TRABD, TRABD2A, TRAK1, TRAPPC8, TRIB1, TRIO, TRIP10, TRMT44, TRRAP, TSNARE1, TTC38, TTC9B, TUBA3D, TXLNA, UBALD1, UBE3C, UNC93B1, USP10, USP19, USP42, USP47, USP7, UXS1, VDAC2, VGLL4, VPS33B, VPS53, VPS72, VRK1, VSX2, VWA3A, WNK2, WNT2B, WNT3A, WNT9A, WWC2, WWOX, XKR4, XKR6, YTHDC2, YTHDF1, YY1, ZBTB3, ZBTB5, ZC3H12C, ZDHHC5, ZFHX3, ZFYVE28, ZMIZ1, ZMPSTE24, ZMYM6, ZNF142, ZNF281, ZNF345, ZNF443, ZNF518A, ZNF548, ZNF554, ZNF570, ZNF579, ZNF582, ZNF594, ZNF628, ZNF649, ZNF668, ZNF671, ZSWIM8
Column: 12863_2018_703_MOESM2_ESM.xlsx-Table_S8-Unnamed_7

Genes (455): AARS1, ABCB1, ACAP3, ACBD6, ACOXL, ACSS2, ACTL7B, ADAMTS6, ADARB2, ADCY2, ADCY8, ADGRL4, AGRN, AJAP1, AMBRA1, AMZ1, ANKS1A, ANO8, AP2A2, APEH, ARGLU1, ARHGEF17, ARID5A, ARID5B, ARNT2, ART4, ASB18, ATAD1, ATG16L2, ATG9B, ATP13A3, ATP6V0C, B3GNT4, B4GALT3, BCL10, BCL3, BCL7C, BLM, BMP7, BNC1, BRAT1, BRD3, BRF1, BRSK2, BTBD18, C19orf38, C19orf44, C1GALT1, C1orf74, CA5A, CACNA1S, CACNG8, CAMTA1, CAPN1, CAPZA2, CARD11, CBY2, CCDC138, CCDC6, CCDC63, CCDC88B, CCDC88C, CDCA8, CDH4, CEACAM5, CEP135, CEP72, CHCHD6, CHD5, CHMP2B, CHMP4C, CHST14, CLPS, CMBL, CNN3, CNOT2, CNTN3, CNTNAP5, COL23A1, COL7A1, COL8A2, COLEC12, COLGALT1, COQ10B, COX19, COX5B, CPEB4, CRISPLD2, CTNNBL1, CUL5, CYTH3, DAB2IP, DAP, DAPK1, DBR1, DCBLD1, DCP1A, DCUN1D1, DEDD2, DEMA1, DERA, DHCR24, DIP2C, DIRAS1, DLGAP2, DLL1, DLL4, DLX2, DNAH8, DNAJB6, DNAJC11, DNAJC18, DOCK4, DOCK5, DPY19L4, DSG2, E2F1, EDIL3, EGFLAM, EHF, EIF3M, EIF4G3, EIF5AL1, ELF5, ENPP1, ENTREP2, EPPK1, ERC2, ESYT1, ETS1, EXT1, F3, FAAH, FAM169A, FAM20C, FBLIM1, FBXL19, FHAD1, FHOD1, FOXJ2, FRMD3, FRYL, GAL3ST4, GALNT18, GALNT2, GALR3, GAPT, GATD1, GCA, GET3, GJA4, GLB1L2, GLI3, GNG12, GOLGA3, GOT1L1, GPR180, GPR83, GRAP2, GREM2, GRHL1, GSTO2, HECA, HEG1, HHEX, HMGN4, HOXA7, HSPA4L, HSPA5, HTR3B, HTRA1, IBA57, IDE, IFT140, IGFBP2, IGFN1, IKZF5, INPP5A, INPP5B, IPO4, IPO7, IRF6, ITM2B, ITPR3, JAG1, KAT2B, KCNA1, KCNB1, KCNB2, KCNJ10, KCNK1, KCTD1, KHDRBS1, KIF14, KIF26B, KIRREL3, KLHL29, KRT7, KRT86, KRTAP11-1, KRTAP13-1, KRTDAP, KXD1, LAP3, LCE1F, LCN15, LGALSL, LMBR1L, LMTK2, LOXL2, LPAR3, LPIN1, LRBA, LRP5, LRRC30, LRRIQ4, LSM6, MAML3, MAP3K6, MARS2, MATCAP1, MCM6, MED21, MED26, MEGF11, MEST, METAP2, MGAT5, MGMT, MN1, MORN1, MOSPD3, MPPED2, MPZ, MRFAP1, MRGPRX4, MRPL14, MRPL20, MRPS16, MRTFA, MSANTD2, MSANTD4, MST1R, MTCL3, MYBL2, MYL10, MYO10, MYO1H, MYO7B, NANP, NAPG, NCOA2, NDUFS6, NEFL, NELFA, NELFCD, NEUROD6, NHLRC4, NKD2, NLRP8, NMUR1, NOB1, NOP10, NR0B2, NR2E1, NT5DC1, NUDC, OLFM2, OPN3, OR2AG1, OR2T8, OR4Q3, OR9A2, OR9A4, PAQR5, PARD3, PARP10, PATL1, PCSK9, PCYT1A, PDGFB, PDX1, PFKP, PGA5, PGF, PGLS, PHLDB3, PHLPP2, PIK3CD, PIK3R1, PIK3R3, PITPNM2, PKNOX2, PLCH2, PLEKHM2, PLXNA2, PLXND1, PODN, POFUT4, PON1, POU4F1, PPIF, PPM1L, PPP3CC, PREX1, PRIM2, PRKAR2A, PRMT8, PRPF31, PRRG4, PSMA5, PTGDS, PTPN9, PTPRCAP, PUS7, RAB18, RAB3A, RABGEF1, RAD9A, RASD2, RIN3, RINT1, RORB, RP1, RPL37, RRP15, RUNX1, SACK1D, SAFB, SBK1, SCML4, SCN8A, SEC23A, SEMA4F, SEMA5B, SEPTIN11, SERGEF, SESN3, SETD1B, SF3B6, SGF29, SGK3, SGMS1, SH2B3, SH3BP4, SHANK1, SHANK2, SHH, SHISA2, SHROOM3, SIGLEC14, SIGLEC15, SIM1, SKOR1, SLC12A8, SLC17A7, SLC22A11, SLC22A4, SLC2A3, SLC49A3, SLC60A2, SLC71A1, SLC9A3, SLITRK5, SMIM14, SNAP47, SNN, SNRPA1, SNTB1, SNX10, SNX8, SOS1, SOWAHC, SOX13, SOX5, SPATA2, SPC24, SPRED2, SPRYD3, SPSB4, SSTR4, SSUH2, STAC3, STAMBPL1, STARD13, SYNE3, SYT6, SYT7, TACC3, TADA2B, TANGO2, TASOR2, TBC1D22B, TBK1, TBX15, TCF21, TENM4, TEX36, TIAM2, TIMELESS, TLN2, TLX2, TM4SF19, TMBIM4, TMCO6, TMEM132D, TMEM168, TMEM248, TMEM45A, TMEM59L, TMEM74B, TNFRSF10D, TPPP, TRIM71, TRIP4, TRIT1, TRMT44, TRNP1, TRPM1, TSNARE1, TUBA1A, TUBA3D, UBC, UBE3A, UFL1, UNC5D, UNCX, UQCRB, USP35, UTP25, VOPP1, WASF2, WDR27, XKR6, XRCC5, XXYLT1, YJU2B, ZBTB18, ZBTB26, ZC3H15, ZC3H3, ZFYVE21, ZNF267, ZNF410, ZNF423, ZNF446, ZNF518A, ZNF519, ZNF536, ZNF598, ZNF701, ZNF76, ZNF780B, ZNF816, ZNF845
Column: 12863_2018_703_MOESM2_ESM.xlsx-Table_S9-Unnamed_7

Genes (595): ABCB11, ABCC10, ABHD17C, ABHD8, ABTB2, ACSS3, ACTN2, ADAMTSL3, ADCY1, ADCY5, ADGRA1, ADGRA2, ADI1, ADRA2A, AHCYL1, AHRR, AK7, AKAP12, AKNAD1, ALKAL1, AMMECR1L, ANKRD11, ANXA9, AOPEP, AOX1, APC, ARF6, ARHGAP18, ARHGEF10, ARHGEF3, ARID5A, ARL1, ARL14EP, ARL8B, ARMC2, ARRDC5, ASB1, ASB18, ASCC1, ASPNAT, ATOH7, ATP10A, ATP12A, ATP5ME, ATXN2, ATXN7L2, B4GALT7, BARHL1, BATF3, BCDIN3D, BCL9, BEAN1, BICDL1, BLTP3A, BMP7, BRAT1, BRSK2, BTN1A1, C10orf90, C20orf96, C2orf72, C6orf141, C8G, C8orf58, CA13, CA3, CABIN1, CACNG8, CACUL1, CAMTA1, CAPZB, CARM1, CCDC124, CCDC134, CCDC3, CCDC86, CCDC88B, CD163L1, CD207, CDADC1, CDC42BPB, CDHR2, CDR2, CDX1, CELF2, CELF5, CELSR1, CEP162, CEP70, CES3, CFAP107, CHERP, CHGB, CHODL, CHST1, CHST2, CIPC, CLEC16A, CLEC3B, CNNM4, COA6, COL5A1, COLEC12, COPS6, CPAMD8, CPEB4, CPLANE1, CPLX1, CRABP1, CRIP3, CRLF1, CSMD1, CSMD2, CUX2, CXCL14, CXCL3, CYP2W1, CYP4A22, DAAM2, DAB2IP, DCTPP1, DCUN1D2, DDC, DDX23, DDX24, DEAF1, DHH, DIP2C, DIPK1B, DIRAS1, DLGAP2, DMRT3, DMXL1, DNAH10, DNAJC27, DND1, DPP10, DPY19L1, DTX4, EBF1, EBF3, EFR3A, EHD2, EIF3G, EIF4EBP1, ELF2, ELL3, ELMO1, ELP3, EMC2, EMSY, EP400, EPHA2, EPOR, ERCC6, ERI3, ERICH1, ESR1, EXOC3L2, EXT1, FABP2, FAM180B, FAM234B, FAM90A10, FAM90A7, FAM91A1, FAR1, FARSB, FAT1, FAT3, FAXC, FAXDC2, FBRSL1, FBXL15, FBXL7, FBXW7, FCRL5, FNBP1, FOXK1, FRMD8, FRRS1, FSTL4, FYCO1, GABRR2, GALNS, GALNT9, GAPDH, GIGYF1, GNG12, GNS, GPATCH1, GPC1, GPR160, GPR6, GPRIN2, GRAMD1C, GRID2IP, GRIK4, GRK5, GRM4, GRXCR1, H2BC3, H4C8, HDAC4, HELLS, HELZ2, HIP1R, HMG20B, HMGB1, HOXA5, HPS6, HRK, HS3ST4, HS3ST6, HS6ST3, HSD17B12, HSF1, HTT, HYAL2, IGF2R, IGHMBP2, IGSF21, IL1B, INA, ING5, INPP5A, INPP5E, INTS3, ISM1, ITGA8, JAKMIP3, JAZF1, KCNH3, KCNU1, KHSRP, KIAA0825, KIF3C, KIF5A, KLRD1, KPNA6, KPTN, KRT83, LAD1, LAMP1, LAMP3, LCE1F, LCK, LCP1, LDLRAD2, LGR5, LHX4, LLPH, LMO1, LOC728743, LONP2, LPAR2, LPGAT1, LRGUK, LRP1B, LRP5, LRPAP1, LRPPRC, LRRC14B, LRRN1, LUC7L2, LYPD6B, LYPLA1, LYSMD3, LZTFL1, MACROD1, MAL2, MAML2, MAN1C1, MAN2B2, MAN2C1, MAP3K13, MARCKSL1, MBTPS1, MC2R, MECOM, MED13L, MEGF6, MERTK, METTL3, MFSD6, MGAT5, MGMT, MIDEAS, MINDY4, MIOS, MLXIP, MOB3A, MPP4, MRPS15, MRPS18A, MRS2, MSC, MSH4, MSX1, MTA1, MTHFD1L, MUC2, MUC6, MVB12B, MYLK4, MYO10, MYO1H, MYT1L, N4BP1, NAALADL2, NAGK, NAV2, NCKAP5L, NCOA6, NDUFV2, NEK10, NETO2, NIPSNAP1, NKD2, NKPD1, NKX6-1, NLRP6, NOLC1, NOP53, NPAS4, NPHP4, NQO2, NR4A2, NSG2, NSMCE1, NTN4, NUDT15, NUDT5, NUP42, OAF, OLIG2, OPN3, OR10G3, OR10K2, OTUD3, OVOL1, PARVA, PASK, PCBP1, PCGF3, PCNT, PCSK2, PCYOX1, PDCL2, PDS5B, PDSS1, PDXK, PDZRN3, PEX7, PFDN1, PFKP, PGCKA1, PIAS3, PIK3AP1, PIM3, PKD2L2, PLA2G12B, PLAC8L1, PLBD1, PLD5, PMF1, PMPCA, PNLIPRP3, PNPLA2, PNPLA3, POU2F3, PPARGC1A, PPFIA2, PPP2CA, PRAG1, PRELID3B, PRKCE, PRMT6, PRODH, PRP4K, PRR35, PRTG, PSMB10, PTCHD4, PTDSS2, PTH2R, PTK6, PUS7, PXDN, PYCR3, RAB11FIP3, RAB1B, RAB40C, RAB6B, RABAC1, RABGEF1, RAD52, RASA3, RBM14, RBM22, RCAN3, RCL1, RDH12, REEP4, REXO1, RFTN1, RFWD3, RGMB, RGS14, RGS17, RGS2, RGS20, RGS7, RIMBP2, RINT1, RLN3, RMND5B, RNASEH1, RNF150, RNF181, RPA3, RPF1, RPL27A, RPRD2, RPS19BP1, RRAS, RSPH3, RSRC1, RTCB, RUFY3, S100A6, SACK1B, SBF1, SCAMP2, SDCCAG8, SDHB, SDK1, SEMA5B, SEMA6B, SEPTIN1, SEPTIN8, SERTM1, SGF29, SH3BP2, SH3RF3, SHB, SHC2, SIAH2, SLC10A1, SLC10A5, SLC12A7, SLC1A2, SLC25A22, SLC25A37, SLC28A2, SLC2A1, SLC35G5, SLC40A1, SLC6A19, SLC6A3, SLC8A2, SLIT1, SLIT2, SMARCA5, SMPD3, SNRPF, SORCS2, SOWAHB, SOX17, SOX7, SPATA24, SPC24, SPG7, SPICE1, SPOPL, SPRY1, SSC4D, SST, ST14, ST6GALNAC5, STAG1, STARD9, STIP1, STK11, STK32B, STK32C, STK39, STOML1, STPG1, STRA8, SUCLG1, SYNPO2, SYT5, SYT7, TANGO6, TAS2R7, TBPL1, TBXT, TCERG1L, TCF25, TEX38, TFAP2D, TFF3, TGFB1, TGM7, TIAM2, TLL1, TMC2, TMCC2, TMEM128, TMEM132D, TMEM200B, TMEM37, TMEM54, TMX1, TMX4, TOR3A, TPRG1L, TRAM2, TRANK1, TRIM28, TRIM8, TRMU, TRRAP, TSC22D4, TSN, TSNARE1, TSPYL5, TTR, U2SURP, UBAC1, UBC, UBE2J1, UBXN7, UIMC1, UNC5A, USP12, USP7, UST, UTP11, VAMP5, VANGL2, VAT1L, VENTX, WBP2NL, WDFY1, WDR54, WDR90, WFIKKN1, WIZ, WNT9A, WRAP73, XKR6, XPO1, XPO6, XRCC1, XRCC5, YAF2, YJEFN3, ZAP70, ZC3H8, ZC3HC1, ZCCHC3, ZCCHC7, ZDHHC20, ZFP41, ZFP64, ZFPM1, ZFR2, ZFYVE21, ZFYVE26, ZHX2, ZNF212, ZNF225, ZNF285, ZNF322, ZNF391, ZNF429, ZNF569, ZNF581, ZNF625, ZNF641, ZNF672, ZNF687, ZNF689, ZNF71, ZNF710, ZNF776, ZNF787, ZNF8, ZNF91, ZNHIT2, ZSCAN21, ZSCAN9, ZYG11A
Column: 12863_2018_703_MOESM2_ESM.xlsx-Table_S11-Unnamed_7

Paper: PMC6295101 (part 2 of 2)
